Gene lists read by software from the paper's tables and supplementary files (Rummagene). Names were converted to human gene symbols, whatever the organism studied; row order is not kept.

Genes (8): IFNG, IL10, IL18, IL1A, IL1B, IL4, IL6, TNF
Column: AN20758251-08-116.nxml--Gene
Caption: **Table 1**  SNPs of cytokine genes checked in this workIFNGIL1AIL1BIL4IL6IL10IL18TNF

Paper: PMC3347598
